Gene lists read by software from the paper's tables and supplementary files (Rummagene). Names were converted to human gene symbols, whatever the organism studied; row order is not kept.

Genes (90): ABRAXAS1 AKT1 AKT2 APC AR ATM ATR AURKA BARD1 BRAF BRCA1 BRCA2 BRIP1 CCND1 CDK12 CDKN1B CDKN2A CHD1 CHEK1 CHEK2 CTNNB1 CYLD CYP2C19 DNMT3A DPYD EGFR EPCAM ERCC3 ESR1 FANCA FANCE FANCL FOXA1 FOXP1 GEN1 HDAC2 HOXB13 HRAS IDH1 JAK1 JAK2 KDM6A KMT2C KMT2D KRAS MAP2K1 MDM2 MLH1 MLH3 MRE11 MSH2 MSH6 MYCN NBN NCOR1 NCOR2 NTRK1 NTRK2 NTRK3 PALB2 PCDH9 PIK3CA PIK3CB PIK3R1 PLXNA1 PMS2 PPP2R2A PTEN RAD51 RAD51B RAD51C RAD51D RAD54L RARA RB1 RNF43 RXRA SBDS SMAD2 SPOP STK11 TMPRSS2 TP53 TPMT TSC1 TSC2 UGT1A1 ZBTB16 ZFHX3 ZNRF3
Column: CJP2-11-e70026-s002.xlsx-Table_S2-Genomic_features_of_liquid_biopsies_from_patients_with_prostate_cancer_with_and_without_ductal_adenocarcinoma; CJP2-11-e70026-s004.xlsx-Table_S3-Genomic_features_of_liquid_biopsies_from_patients_with_prostate_cancer_with_and_without_ductal_adenocarcinoma

Paper: PMC11963801
